Paper: PMC8807987
Source: Rummagene, which extracts columns of genes from supplementary tables. Genes are given as human symbols even where the study used another organism, and not in the table's order.

Column: mmc3.xls-CEnC_Cluster_marker-Table_S2_DEGs_for_different_cell_clusters_of_human_corneal_endothelium_Related_to_Results
Caption: with distinct transcriptional profiles using t-distributed stochastic neighbor embedding (t-SNE) (Figures 1B and 1C; **Table S2**)  Table S2. DEGs for different cell clusters of human corneal endothelium, related to Results
Genes (761): ALKBH7, PLEKHO1, CHMP1B, SLC38A2, EIF3M, TAF1D, GLUL, GLIPR1, RBMS1, IMP3, PRXL2A, ZFAND2A, CDKN1C, CLDN11, TOMM40, CEBPG, DCBLD2, FDFT1, PUM3, FAU, FEN1, EIF6, HLA-B, MSMO1, ATP5MC2, ACTN4, SELENOF, TBL1XR1, RGS3, KLF6, KPNA4, AXL, ARHGEF2, CHPT1, CDC6, S100A6, C12orf57, TXN, SERP1, GOLT1B, GYPC, UPP1, RBP4, HSPD1, TFPI, GTPBP4, TMEM59, C1QBP, RUNX1, IFITM3, RBM8A, CD44, MTSS1, SLBP, TUBA1A, CXCL8, MCM3, CSNK1A1, PTGS2, MTHFD2L, CCN1, SAR1A, PGM3, CSF3, TMEM233, POU3F3, AVPI1, ARPC5, PAK1IP1, TRIM25, GJA1, DST, SYNJ2, UGDH, EIF3J, PTX3, MAGOH, ACAT2, VASN, RPL28, PTS, P4HB, TUBA1C, PTGER2, CDV3, RHEB, GDF15, COL12A1, FNDC3A, PMEPA1, ITM2B, RHOA, DUSP2, ID2, CCT6A, DERL2, CITED2, NPM1, AKR1C1, PNP, FGF7, SLC5A3, DDIT4L, MOB4, MCM2, CHGB, MSMP, TMED9, UBE2H, AOPEP, H3-3B, RSL1D1, RAB17, EEF2, LXN, HNRNPAB, ADD3, LMX1B, CRIM1, NPC2, EIF5B, PEPD, ID1, ETS1, EPAS1, PSMD8, XPOT, TWIST1, RRS1, MARCKS, LARP6, PLGRKT, TUBA1B, FOS, SGMS2, PPDPF, INSIG1, GNG12, NBL1, IGFBP7, PFKFB3, MSI2, FBXO33, COL1A2, SNAPC1, PEA15, MED10, UGCG, SETX, CAVIN3, PPIB, NUCB2, RNF114, GPATCH4, ST3GAL5, ZFP36L2, AIMP1, INHBA, NABP1, ATP11A, UHRF1, UFD1, POLR1G, CSRP1, DPYSL3, CORO1C, SLAMF9, PNPLA8, DEK, CHMP5, COL8A1, ATF4, GINS2, PRDX5, PSAT1, MGARP, CCND1, EIF3D, ATOSA, DAD1, MYL6B, PLPP3, NT5C3A, HMGN3, ZFP36L1, PSMB2, PRRG4, HMOX1, PTP4A2, COL5A2, BZW1, CHIC2, DSTN, SMURF2, KDR, EIF2S2, MT1X, TMEM243, FXYD5, DBI, FGF2, ATP1B3, IPO7, ENO2, BCAR3, SFT2D1, SOD2, IDI1, ALYREF, SH2D2A, GPAT3, FAM107B, CXCL2, NBPF14, FADS2, FABP5, CALR, PMP22, SEC61B, YRDC, MORF4L2, FGFR1, KRT19, TUBB6, GPX4, WTAP, SMC2, EIF3B, ARF4, PRSS3, EBP, HELLS, SDCBP, TMEM160, MTHFD2, IRF7, H2AZ1, CEBPD, DCLK1, UBB, TGFBR3, MME, RPS6KA6, FERMT2, SRPRB, SAMD4A, ATP6AP2, GNG11, CALM2, CDK6, NDNF, CALU, PFDN2, CD55, FAM162A, MAP1B, THBS2, S100A11, PDIA6, ATAD2, EGFR, SFPQ, ARHGDIA, CAPN2, CCDC71L, HSPA9, RAP1B, IGFBP4, IL11, TGFA, PRNP, SESN2, MSN, GNAI1, LRPAP1, DUSP5, NQO1, ARF1, PPP1CB, ARPC5L, ANKRD37, RNH1, CXADR, CTSL, SLC35B1, CD59, TSPAN6, PAWR, PCP4, SC5D, EIF1, SNRPD1, SELENOM, AKR1C3, G3BP1, RFC4, RASSF1, NOP56, MAP1LC3B, CLMP, CALD1, CYP1B1, HSPA5, DNTTIP2, CCL2, B2M, DKC1, LITAF, ITPRIP, EIF4EBP1, KPNB1, FOXC2, FGF10, AMIGO2, CA3, ABL2, PNO1, CEBPB, TMEM64, STK17A, PITPNC1, CAPG, NNMT, DENND5A, HERPUD1, CAV1, TRMT112, YWHAQ, SYPL1, RAN, PSMC3IP, TMBIM6, GMNN, PGAM1, WWTR1, MRTO4, PTRH2, CHCHD10, PLAC9, TNFAIP8, S100A16, PHLDA1, SRSF3, NFKBIA, HNRNPA2B1, MCM6, DNMT1, MYDGF, ISCA1, BAG1, IFRD1, PPIF, SKIL, SNRNP40, MGP, EIF4E, LY6K, PELO, DDX3Y, XBP1, HPCAL1, NCAM1, BNIP3, SEC61G, GEM, SYNGR1, FOSL1, TMEM70, SNX9, HSP90AB1, ITGA6, LAPTM4A, PLAUR, HMGA1, NDUFB8, CCDC85B, IL33R, SLC3A2, PRDX1, SFRP1, TGFB1, DNER, EMP3, ACTN1, H2AJ, TPM2, FBLN1, DIRAS3, ENY2, TCEAL9, DDX21, S100A10, UBE2T, ANXA2, IER2, TGIF1, MCM7, FSTL1, NOP58, TRNP1, B4GALT1, TM4SF1, MED21, IMPDH2, LMO7, SERTAD1, CPE, DYNLL1, ZEB1, CHST6, DDOST, TXNRD1, LAMTOR4, MSH6, PDLIM4, SVIL, CDK2AP2, GABARAPL1, CASP4, RAB13, PLAT, LGALS3, ERG28, MANF, PTP4A1, SLC20A1, BCL9L, STC1, PLIN2, PDE4B, IRF2BPL, CKS1B, KRT18, DNAJC9, NKX3-1, MAP2K3, UBE2B, BAZ1A, SLC38A1, FADS1, ZFHX4, B3GNT7, ARG2, SET, BCL2L13, EIF4G1, CREM, TBC1D15, PFN1, FHL2, ITGA2, TPT1, SARAF, TPM1, ID4, SOD3, LYAR, TBX2, ABHD5, NRP2, EIF1B, SERPINE2, PDPN, VCP, LCP1, SPCS2, FDPS, SKP1, DKK1, CD99, CLU, GPRC5A, SERPINE1, LRRC59, SNX3, JUNB, MMAB, NASP, RERG, NOP16, PTGDS, RNPS1, RSL24D1, ILF2, APOD, TRIB3, NUDT4, SCD, CLDND1, CDH11, PID1, PSME2, NDUFA5, TAC1, LGALS1, RAC1, AKR1C2, EEF1B2, ELK3, WEE1, TMSB4X, HLA-C, NXT1, VMO1, TAGLN2, LSM7, PRMT1, NR4A2, CYYR1, NIP7, DNAJB9, RPS27L, FLNC, KLF4, SH3BGRL3, KRT17, AHNAK, RANBP1, ACTB, CEBPZ, NIFK, SERPINB8, PARP1, LDHA, FTL, SSR2, HS3ST2, IGFBP6, GCHFR, NUPR1, ISG20, ADRM1, IGFBP2, CRABP2, TSPYL2, SPRY1, PKM, SLC2A1, EDNRA, RPF2, APP, IFI16, BMP2, MCM5, BNIP3L, RPS4X, HNRNPH1, CA12, HMGA2, HLA-DPB1, CSNK1E, LIF, TMED5, PDXK, CYP1A1, S100A4, C11orf96, NR4A1, CCK, PSMB8, HBEGF, NFKBIZ, PSMD11, RHOBTB3, EDNRB, BTG1, MYL12B, OSTC, CPEB4, CSNK2B, TARS1, CYTL1, LYPD3, UAP1, ENG, LIMA1, GAR1, FUNDC2, MGLL, RPL22L1, SRGAP1, SOCS2, SDHA, IGFBP3, GTF2B, EVA1C, MT1E, RABAC1, MPC2, PA2G4, P4HA1, SLC7A5, FCGRT, CRYAB, NCOA7, BTG3, KDELR2, RPL7L1, PPP1R15A, ORC6, UCHL1, RGS5, AKAP12, SERBP1, PABPC1, AKR1B1, SELENOK, TXNDC12, ID3, BIRC2, POLR2H, AEBP1, CD40, MCM4, ECRG4, ENO1, RAB21, RORA, COL6A2, EHD1, HSP90B1, GSTO1, TPBG, CMTM8, RND3, PITX2, NECAB1, ARLN, ABCE1, PIM3, RASAL2, RSPO4, EIF3A, NUCLEOLIN, CARHSP1, RIPOR2, DNAJB11, ZC3H15, SLC25A37, CDC42EP3, EIF4A1, SPRY2, HMGCS1, GNL3, CYSTM1, RGS7BP, CSGALNACT2, TSC22D1, PNRC1, HMGN2, SLC9B2, SFN, PLS3, TNNC1, ETF1, EIF5, MYOC, DCAF13, CEMIP, DNAJA1, CD9, IER3, RPL10, NRIP3, PCNA, ZNF367, JUN, MRPS6, GADD45A, POU6F2, NOL7, LAMC2, BDKRB1, TCEA1, PLA2G4A, ACTG1, PGRMC1, RBPJ, SLC12A2, SYNCRIP, SYNE1, DDX18, GLA, RHOF, RGCC, BEX1, UBE2S, EIF2S1, SMIM3, SNRPB, HLA-E, WDR43, PHLDA2, TFAP2B, EGLN3, CDC42, TMED10, LMAN1, NOC3L, TIMP1, NANS, TAGLN3, YBX3, CLIC1, PSMD7, TFPI2, DCN, ATP6V0E1, UTRN, FJX1, LRIG1, PVALB, PSMC4, FABP3, UFM1, ASNS, SIPA1L2, COQ10B, SRRM2, GNPNAT1, TCF4, ZFHX3, ZNF593, SAT1, CXCL3, GADD45B, TNFAIP3, SELENOS, BEX3, CD63, THBS1, TMEM38B, SDF2L1, FRMD6, HM13, NOLC1, ITGB1, PGM2L1, ELOVL1, ANXA5, MT2A, CNRIP1, DUT, PABPC4, DHRS3, CKS2, RAB32, RARRES1, KCNMA1, ESM1, KCNE4, GTF2F2, TPM4, PRRX1, PIP4P2, PQBP1, UBC, GMDS, DDIT3, RASSF8, TRIM44
